Source: Rummagene, which extracts columns of genes from supplementary tables. Genes are given as human symbols even where the study used another organism, and not in the table's order.

Genes (177): GSTA1, BDH2, S100A13, STEAP3, GCLC, MT1G, SLC31A1, SCO2, GLYAT, OXSM, HEPHL1, GPX1, AANAT, TYR, PRNP, DLAT, LOXL3, ANKRD9, SNAI3, HPGD, DLD, CTNS, SDHD, MOCS2, CCDC22, LIPT1, HACL1, CUTA, COMMD1, DAXX, ACOT9, MOXD1, PARK7, ACOT2, COA6, ALDH1L1, MOCOS, XIAP, ALB, MT4, AOC3, MT-CO2, AOC1, SPR, LACC1, ATP5F1D, MT3, NFE2L1, ME1, LOXL2, ABCB6, PRND, BLVRA, MT1H, OR5AR1, SDHB, AGXT, HAMP, IL1A, NNT, TP53, TFRC, F8, APP, ALAS2, PPT1, PDHA1, P2RX4, SDHC, CPOX, UROS, COX10, ABAT, SLC11A2, PPOX, BECN1, NFS1, ACOT7, SNCA, AQP1, MLYCD, MTHFD2, MT1E, WWOX, STEAP2, BIRC5, STEAP4, COX11, LIAS, ISCU, PDSS1, SCO1, TSPO, PGLS, PAM, GCLM, VPS9D1, SNCG, ATOX1, DCT, GLS, FECH, GPC1, GLRX2, COX17, PGD, ATP7B, GRHPR, S100A12, HEPH, MT1M, FKBP4, ACR, MT-CO1, ACOT4, ALDH6A1, ADNP, ACO2, PDSS2, CUTC, ATP13A2, ACOT1, COQ3, CYP1A1, SOD1, ATP7A, MT1B, FTCD, RNF7, ACLY, MT1A, COASY, CP, COX19, SORD, MT1HL1, ACOT12, MAP1LC3A, MT2A, LOXL1, PDHB, NFE2L2, SLC31A2, COQ2, F5, SUMF1, AOC2, APOA4, ME3, CDK1, MTRR, NDOR1, ALAD, LCAT, CCS, MMGT1, UGT1A1, SOD3, DBH, SDHA, NOX4, COX15, ARF1, HSF1, MT1X, LOX, LOXL4, BACE1, AIFM2, ALAS1, AQP2, SNCB, MT1F, COQ7, ANG, CDKN2A, S100A5
Column: Table_1.xlsx-Sheet1-Table_S1
Caption: to analyze gene expression levels. The CRGs downloaded from MigSDB (https://www.gsea-msigdb.org/gsea/msigdb) were extracted ( **Table S1**)  Click here for additional data file

Paper: PMC9815449
